Paper: PMC12062376
Gene lists read by software from the paper's tables and supplementary files (Rummagene). Names were converted to human gene symbols, whatever the organism studied; row order is not kept.

Column: 41525_2025_498_MOESM2_ESM.xlsx-Data_S3-Supplementary_Data_3_DeepCLIP_analysis_of_12_SNVs_outside_the_consensus_splice_site_motifs_and_confirmed_to_result_in_5_exon_skipping
Genes (27): FMR1 U2AF2 MBNL1 RBFOX1 HNRNPA1 HNRNPH2 TIA1 SRSF9 SRSF2 KHDRBS1 QKI KHDRBS3 PTBP1 KHDRBS2 SRSF10 DAZAP1 TRA2A TRA2B SRSF1 PCBP2 HNRNPL ESRP2 SRSF7 RBM5 HNRNPM TARDBP RBM4
